Gene lists read by software from the paper's tables and supplementary files (Rummagene). Names were converted to human gene symbols, whatever the organism studied; row order is not kept.

Genes (31): ADIPOQ, AKR1B1, APOC3, CCL5, CRP, ENPP1, FTO, G6PC1, HIF1A, IGF1, IL6, IRS1, LEP, LPL, MTHFR, MYD88, NAMPT, NFKB1, NOS3, PON1, PPARA, PPARG, REN, RETN, SELE, SREBF1, TLR4, TNF, TXNIP, VEGFA, XDH
Column: 7478523.f1.docx-1-Gene
Caption: Table S1: genes involved in major metabolic disorders. Table S2: genes of interests. Table S3: predicted partner genes of selenium proteins  Click here for additional data file

Genes (99): ABL1, AKT1, ATM, CASP8, CCND1, CDK6, CREBBP, CTNNB1, DERL1, EGFR, EP300, ESR1, FHL2, FKBP5, FOXA1, FOXO1, GAPDH, GRSF1, GSK3B, GSN, GSR, GSS, GSTT1, GTF2F1, HAO2, HDAC1, HDAC7, HEY1, HNF4A, HSP90AA1, JUN, KAT2B, KAT5, KDM1A, KLK2, KLK3, MAPK8, MDM2, MED1, MTOR, MYC, NCOA1, NCOA2, NCOA3, NCOR1, NCOR2, NKX3-1, NONO, NR0B1, NR0B2, NR3C1, NUCLEOLIN, PA2G4, PAK6, PAX6, PELP1, PEX5, PIAS2, PIF1, PINX1, PRDX1, PTEN, PTGES3, RAD52, RANBP9, RCHY1, RNF14, RUVBL1, RUVBL2, SIRT1, SMAD3, SMAD4, SMARCA4, SMARCC1, SMARCE1, SMG5, SMG6, SOD1, SOD2, SOD3, SP1, SRC, STAT3, STUB1, TEP1, TERF1, TGFB1I1, TMF1, TMPRSS2, TP53, UBC, UBE2I, UXT, VCP, WRAP53, XDH, XRCC5, XRCC6, ZMIZ1
Column: 7478523.f1.docx-2-Gene
Caption: Table S1: genes involved in major metabolic disorders. Table S2: genes of interests. Table S3: predicted partner genes of selenium proteins  Click here for additional data file

Paper: PMC5758946
